Paper: PMC9522470 (part 2 of 2)
Source: Rummagene, which extracts columns of genes from supplementary tables. Genes are given as human symbols even where the study used another organism, and not in the table's order.

Column: DataSheet2.CSV--ENSEMBL
Caption: Click here for additional data file
Genes (1317): AACS, AADAC, ABCC5, ABCG5, ABHD11, ABHD4, ABL1, ACADS, ACAT2, ACD, ACE2, ACTL7A, ACTN1, ACTR6, ADAM15, ADAM18, ADAM7, ADAMTS1, ADAMTSL4, ADAP1, ADCY9, ADIPOQ, ADRA2B, AFF2, AFG3L2, AFM, AFP, AGPAT4, AGTR1, AHSA1, AIFM1, AIM2, AIP, AKAP10, AKR1D1, AKTIP, ALB, ALDH1B1, ALG9, ALK, ALLC, ALPK1, ALPK3, AMBRA1, AMMECR1, AMOTL2, AMPD2, AMPD3, ANGPT2, ANGPT4, ANGPTL2, ANKMY2, ANKRD55, ANP32E, AOC2, AP1S1, AP2S1, AP3M2, APBB2, APH1A, APIP, APLP1, APOF, APOH, APOL6, APOM, AQP5, AREG, ARF5, ARGLU1, ARHGAP11A, ARHGAP26, ARHGEF11, ARHGEF2, ARHGEF7, ARID3B, ARL3, ARL4A, ARL4C, ARMC8, ARMCX1, ARSJ, ART3, ART4, ASGR2, ASPA, ASXL1, ATAD2B, ATG10, ATM, ATP13A2, ATP1B2, ATP2A1, ATP7B, ATPAF2, ATXN7, AUH, AUP1, AURKA, AVEN, AVPR2, B3GNT2, B4GALNT1, B4GALT7, BAALC, BAD, BAIAP2, BANP, BASP1, BATF, BBOX1, BCL11B, BCL7B, BHMT2, BIN3, BLOC1S1, BLTP2, BMP4, BMP7, BNC2, BRD4, BRF2, BRS3, BSDC1, BSN, BTBD3, BTC, BTG4, BTN1A1, BTN2A1, C14orf132, C1QA, C1S, C3orf52, C5, C6orf62, C8G, CA3, CAB39L, CABP2, CACNG2, CACYBP, CALCR, CALM1, CAPRIN2, CASD1, CASP2, CASP7, CASS4, CAV2, CBFA2T2, CBFA2T3, CCDC102B, CCDC70, CCDC87, CCDC91, CCDC93, CCL1, CCL13, CCL16, CCL22, CCL23, CCL27, CCNA2, CCNL1, CCR9, CCT6A, CD207, CD209, CD9, CDADC1, CDC25C, CDC42EP1, CDC42EP4, CDC6, CDH19, CDH6, CDK5RAP1, CDKAL1, CDKL5, CDO1, CDON, CEACAM1, CENPE, CEP290, CEP97, CER1, CERK, CFI, CFTR, CHAC1, CHAF1A, CHD1L, CHGB, CHKA, CHP2, CHRNA1, CHRNA9, CHRNB1, CHRNB3, CHST11, CHST7, CKAP5, CLASP1, CLCNKB, CLDN17, CLEC11A, CLEC4M, CLGN, CLIC5, CLMN, CLPP, CLUL1, CMPK1, CNGA1, CNGA3, COASY, COCH, COL21A1, COL4A6, COL9A1, COLEC10, COPZ2, COQ2, COQ6, COX11, COX7B, CPA4, CPEB1, CPLX3, CPM, CPN2, CPSF4, CRB1, CRISPLD2, CRP, CRTAM, CRY1, CSF3, CSRP1, CST6, CTNNA2, CTPS2, CTSZ, CUX1, CUZD1, CX3CL1, CXADR, CXCL6, CXCL9, CYB561, CYB5R1, CYB5R2, CYBA, CYP19A1, CYP1A1, CYP2C18, CYP2F1, CYP2J2, CYP3A4, CYP4F2, CYP4F3, CYP7A1, DAGLA, DAPP1, DAXX, DBP, DCAKD, DCHS1, DCPS, DCT, DCX, DDB2, DDX3X, DDX3Y, DDX49, DEFA4, DEFB1, DENND3, DFFB, DGKG, DHCR24, DHDDS, DHRS2, DHX16, DIO1, DKK2, DKK3, DLG2, DMBT1, DNAJB4, DNAJC1, DNAJC16, DNAJC28, DNAJC7, DNASE1L3, DNTT, DOCK1, DOCK6, DOK2, DPH2, DPH5, DPM2, DRC8, DSG1, DUSP1, DUSP14, DVL1, DYRK2, DZIP3, E2F4, E2F6, ECM2, EDA, EDA2R, EDEM1, EDEM2, EDN2, EFHC1, EFHD2, EGR2, EHD3, EHF, EIF1AY, EIF1B, EIF2AK2, EIF4E, EIF4G3, ELF5, ELOVL4, EML1, EMP2, ENSA, ENTPD2, EP300, EPB41L3, EPHA3, EPHX3, EPM2A, ERBB3, ERC1, ERCC2, ERCC6, ETFB, EWSR1, EXOSC5, EZH2, EZR, F13A1, F2R, F8, FABP7, FADD, FAH, FAHD2A, FAM163A, FAM168B, FAM53C, FAM8A1, FARS2, FARSA, FASTKD1, FBRS, FBXW10B, FBXW7, FCER1A, FCGRT, FDPS, FFAR2, FGD2, FGF1, FGF23, FGF3, FGFR1, FHL5, FIBP, FICD, FKBP2, FKBP9, FLCN, FLII, FLNA, FLRT1, FMO3, FMO4, FN3KRP, FNBP4, FOXA1, FOXJ1, FOXM1, FOXO1, FOXO4, FRK, FRMD1, FSCN3, FSTL4, FUT1, FUT2, FUT5, FUT9, FZD5, G0S2, G6PC2, GADD45B, GALK1, GAS1, GATA2, GATM, GBP1, GDAP1, GDF15, GFER, GFPT1, GGA1, GGA2, GIGYF2, GJD2, GK2, GKN1, GLOD4, GLP2R, GLRX2, GLUL, GMEB1, GMPR, GNA12, GNAT1, GNB2, GNL3L, GNRH1, GOLGB1, GON4L, GP6, GPD1, GPLD1, GPM6B, GPR107, GPR162, GPR171, GPR183, GPR19, GPR20, GPR3, GPR31, GPR37, GPR63, GPSM3, GPX4, GRAMD1B, GRAMD1C, GRAMD4, GRAP, GRHL2, GRK5, GRM3, GRP, GRPR, GRWD1, GSTA3, GSTCD, GSTZ1, GTF2A1, GTF2F1, GTF2F2, GTF2H4, GTF3C4, GUCY2C, GUCY2F, GUK1, GZMB, H6PD, HAS2, HCFC1, HCLS1, HDAC11, HDC, HDLBP, HEATR1, HERC4, HERC5, HERC6, HES1, HES2, HEY2, HIGD1B, HINFP, HIPK2, HIVEP3, HLA-DOA, HLA-DQB2, HLTF, HMG20A, HNF4G, HNRNPL, HOMER1, HOXA2, HOXB13, HOXB6, HOXC11, HOXC13, HOXD1, HP, HPGD, HPS6, HSD17B14, HSD17B6, HSP90AB1, HSPA4L, HSPA6, HSPB3, HSPB8, HSPE1, HTN1, HTR1D, HTR3B, HTT, ICAM4, ICMT, IER5, IFI35, IFI44L, IFITM2, IFNA1, IFNA10, IFNA2, IFNA5, IFNA8, IFRD1, IFT88, IGFBP1, IGHMBP2, IKBKB, IKBKG, IKZF4, IL1B, IL1RAPL1, IL21, IL23A, IL26, IL33R, IL5RA, IL7R, IL9, ING1, INPP4A, INSIG2, INSR, INTS3, INTS5, IQCB1, IRF5, ISLR, ISOC2, ITGA1, ITGB3BP, ITGB8, ITIH5, ITPA, ITPR2, IVD, JAG1, JARID2, KCNB2, KCNC2, KCND3, KCNJ1, KCNK13, KCNS3, KCNV2, KDELR1, KDM2A, KDM5A, KERA, KIF13B, KIF1B, KIF25, KIF2A, KIF3B, KLF10, KLF12, KLF15, KLF6, KLHL21, KLK10, KLK12, KRIT1, KRT23, KRT32, KRT38, KRT4, KRT5, KRT75, L1CAM, LAIR1, LALBA, LAMC1, LAMC2, LAMP3, LANCL1, LASP1, LBP, LBX1, LECT2, LENEP, LEP, LGALS14, LGI2, LIM2, LIPG, LLPH, LMCD1, LMOD1, LONRF3, LOX, LPIN1, LRP1, LRP1B, LRRC3, LRRC61, LRRTM4, LRTM1, LSM14A, LSM2, LUM, LUZP1, LYZL6, MACF1, MADD, MAGEA8, MAGEB2, MALL, MAMLD1, MAP2K6, MAP3K11, MAP3K8, MAP4, MAP4K3, MAP4K5, MAPKAP1, MARK4, MAX, MB, MBD5, MBOAT2, MC1R, MCM4, MCPH1, MCRS1, MDFIC, MDM4, MDN1, MED24, MED9, MEP1A, METTL1, METTL3, METTL8, MFAP4, MFN1, MFSD6, MGAT4A, MIF, MKLN1, MKNK2, MLEC, MLNR, MMP10, MMP20, MMP24, MMP9, MMRN2, MOG, MOGAT2, MORC1, MOS, MPHOSPH9, MPP1, MPP3, MRM1, MRPL24, MRPL33, MRPS28, MS4A12, MS4A5, MSH4, MSN, MTAP, MTX2, MUL1, MVP, MX2, MXRA5, MXRA7, MYL7, MYOT, MYOZ1, MYT1L, NAALADL1, NACC2, NAE1, NAP1L1, NAPA, NAPG, NCK2, NCKIPSD, NDN, NDP, NDRG1, NDRG2, NDUFA13, NDUFS7, NECAB2, NECAP2, NEDD4L, NEFH, NEFM, NENF, NFX1, NFYC, NHLH2, NID1, NID2, NIPAL3, NKTR, NLGN1, NME4, NOL12, NOL6, NOL8, NOL9, NOP16, NOP2, NOTCH1, NOX3, NPC1L1, NPFFR1, NPTX1, NPTX2, NPY5R, NQO1, NR0B2, NR2E3, NR4A2, NR6A1, NRBF2, NRL, NRP2, NUCKS1, NUDT2, NUP160, NUP210, NVL, NYX, OAS2, OCA2, OCEL1, OGDH, OGG1, OLAH, OLFM4, OMD, ONECUT2, OPCML, OR10H2, OR11A1, OR12D2, OR1A2, OR2S2, OR3A3, ORM1, OSGEP, OTOR, OVOL1, OVOL2, OXCT1, P2RX1, P2RY4, PA2G4, PAM, PANX1, PARN, PARP11, PARP3, PARP6, PCCA, PCCB, PCDHB3, PCID2, PCLO, PCM1, PDCD1LG2, PDE4B, PDE4DIP, PDE7B, PDE8B, PDHA1, PDHA2, PDLIM3, PDPN, PDXK, PDZD2, PDZK1, PECR, PEF1, PEG3, PELI1, PEX3, PEX7, PFAS, PFKL, PGK2, PGPEP1, PHB1, PHC3, PHF14, PHF7, PHKA2, PHKG2, PHLDA3, PHOX2B, PI15, PID1, PIGQ, PIK3CD, PIK3IP1, PIP4K2A, PIP5K1A, PIWIL1, PKP4, PLA2G3, PLA2G4C, PLCB4, PLCG2, PLCL1, PLEKHM1, PLEKHO2, PLK2, PMP2, PNLIPRP2, POLD2, POLDIP3, POLG2, POLR2C, POLR3G, PON3, POP5, POU4F2, PPA2, PPAT, PPCDC, PPEF1, PPFIA1, PPFIA3, PPIE, PPP1R14D, PPP2R3A, PPP3CB, PPP4C, PPP4R2, PPY, PQBP1, PRDX4, PRKACG, PRKAR2B, PRKCD, PRKD1, PRKDC, PRKG2, PRMT2, PROM1, PROZ, PRPH2, PRR3, PRRX1, PRSS2, PRSS3, PSD, PSD3, PSMA5, PSMB10, PSMD13, PSMD9, PSTPIP2, PTGFR, PTGS2, PTH, PTK6, PTPN21, PTPN4, PTPRM, PTPRN2, PTPRR, PTPRT, PTX3, PXN, QPRT, RAB1B, RAB25, RABEPK, RAD54L, RAG1, RAI2, RALBP1, RANBP10, RAP2C, RAPGEF6, RASA2, RASGRP3, RBM25, RBM5, RBM6, RBX1, RCAN1, RCN2, RDH16, RECQL, REEP1, RFC4, RFC5, RFK, RGL1, RGS14, RGS16, RHCG, RHOH, RIC8B, RIF1, RLN1, RLN2, RMND1, RNF10, RNF115, RNF125, RNF138, RNF167, RNPEPL1, ROBO4, ROR1, ROS1, RPAIN, RPGRIP1, RPH3A, RPL39L, RPL6, RPRD1A, RPS14, RPS15, RPS6, RPS6KA5, RPS6KB2, RRAGB, RRH, RRN3, RRP12, RRP8, RSU1, RUFY2, RUNDC3A, RUVBL2, RYR2, S100A11, S100P, SAE1, SAG, SAGE1, SAMD4B, SAP30L, SARDH, SAXO6, SCAMP4, SCEL, SCGB2A1, SCGN, SCN11A, SCN3B, SCRG1, SCRIB, SCUBE2, SDS, SEC14L3, SELP, SEMA7A, SENP2, SERPINB4, SERPINC1, SERPING1, SESN1, SFXN1, SGCD, SGPP1, SH3BGR, SH3BP1, SH3BP5, SH3YL1, SHBG, SIGLEC6, SIX3, SKIL, SLA, SLC11A1, SLC12A1, SLC13A3, SLC16A2, SLC17A6, SLC18A1, SLC19A3, SLC24A2, SLC25A10, SLC25A13, SLC25A14, SLC25A15, SLC25A21, SLC25A28, SLC25A37, SLC26A4, SLC28A2, SLC29A1, SLC2A10, SLC2A5, SLC30A10, SLC35C1, SLC38A3, SLC38A4, SLC39A2, SLC39A7, SLC47A1, SLC48A1, SLC5A1, SLC5A12, SLC6A15, SLC6A20, SLC7A11, SLC7A5, SLCO2B1, SMARCC2, SMC5, SMCHD1, SMPD3, SMYD3, SNAI1, SNAI2, SNCA, SNIP1, SNN, SNRNP35, SNRPA1, SNRPD2, SNX15, SNX24, SOBP, SOCS2, SON, SORD, SOX30, SP100, SPAG16, SPATA1, SPATA2, SPCS3, SPINK1, SPMAP2, SPP2, SPRR3, SPRY1, SPTA1, SPTB, SREBF2, SRGAP3, SS18L1, SSNA1, SST, SSX2IP, STAG1, STARD13, STAT5A, STAT6, STIP1, STK25, STMN4, STOM, STX17, STXBP2, SULT2A1, SUMO3, SUPV3L1, SUV39H1, SUV39H2, SVIL, SYN1, SYNGR4, SYNPO2L, SYT12, TACR2, TACSTD2, TAF1, TAF13, TAF7L, TAOK1, TAS2R16, TAS2R3, TAS2R4, TAS2R7, TAS2R8, TATDN2, TBC1D10B, TBC1D22B, TBC1D4, TBC1D8B, TBC1D9B, TBCA, TBCCD1, TBCE, TBL1Y, TBL3, TBX10, TCF20, TCF4, TCF7, TCHH, TCN1, TCP11L1, TCTN2, TEX13A, TEX13B, TEX2, TEX264, TFB1M, TFCP2L1, TFEB, TFF2, TFIP11, TFPI2, TFR2, TFRC, TGM2, TGM4, THADA, THAP3, THAP7, THAP9, THRB, TIAL1, TIAM2, TIGD6, TIMM8A, TLL1, TLX3, TM4SF20, TM4SF4, TMCC1, TMED3, TMEM109, TMEM115, TMEM135, TMEM151B, TMEM161A, TMEM184B, TMEM50B, TMEM53, TMLHE, TMOD2, TMPRSS6, TNFRSF10C, TNFRSF10D, TNFRSF8, TNFSF4, TNIK, TNK1, TNKS, TNNC1, TNNI3, TNP1, TOM1, TOM1L2, TOP3A, TPD52L2, TPM3, TPST2, TPX2, TRA2B, TRADD, TRAF3IP3, TRAF5, TRAK1, TRAM2, TRAPPC10, TRAPPC2L, TREH, TRIB1, TRIM10, TRIM14, TRIM52, TRIM62, TRIM68, TRIM9, TRIP11, TRPC1, TRPC3, TRPC4AP, TRPM1, TSC1, TSC22D1, TSC22D3, TSHB, TSKU, TSLIG2, TSPAN13, TSPAN14, TTC22, TTC38, TTC39A, TTC4, TTLL5, TTPA, TUBB6, TUBGCP2, TULP2, TWF1, TWSG1, TXLNA, U2AF1, UBAC1, UBAP2L, UBE2B, UBE2L6, UBE3C, UBFD1, UBQLN3, UGCG, UGT2A3, UGT2B4, ULBP2, UMOD, UNC45A, UNC93A, UPF2, UPF3A, UPK2, USH2A, USP21, USP34, USP48, USP53, UST, UTP3, UTRN, UVRAG, UXS1, VAMP1, VAMP5, VANGL1, VAPB, VASH1, VASP, VAV2, VAV3, VDAC3, VEZT, VGLL1, VHL, WASF1, WBP4, WDR18, WDR19, WDR55, WDR6, WDR77, WDR91, WFDC1, WNT5B, WWC3, XAF1, XPC, XPNPEP2, YBX1, ZBTB5, ZBTB7B, ZC3H14, ZCCHC14, ZDHHC14, ZDHHC4, ZEB2, ZER1, ZFP37, ZIC1, ZIC4, ZMAT3, ZMAT5, ZNF132, ZNF195, ZNF214, ZNF227, ZNF23, ZNF234, ZNF287, ZNF3, ZNF334, ZNF415, ZNF440, ZNF442, ZNF451, ZNF507, ZNF516, ZNF549, ZNF573, ZNF606, ZNF623, ZNF667, ZNF671, ZNF7, ZNF710, ZNF747, ZNF750, ZNF764, ZSCAN5A, ZWINT, ZZEF1

Column: DataSheet3.CSV--SYMBOL; DataSheet3.CSV--ENSEMBL
Caption: Click here for additional data file
Genes (8): AKR1A1, CTNNAL1, ERCC1, GSPT2, HS3ST3B1, LCN2, LTF, PPBP
